Paper: PMC6467893 (part 5 of 9)
Gene lists read by software from the paper's tables and supplementary files (Rummagene). Names were converted to human gene symbols, whatever the organism studied; row order is not kept.

Column: 41467_2019_9762_MOESM15_ESM.xlsx-Fig1b-Unnamed_254
Caption: Patient clinical data (deidentified) were provided in the Supplementary Data **1**  Source Data
Genes (7): C10orf88, GIMAP8, METTL21A, NECAP2, RNASE13, SPATA24, UGT2B15

Column: 41467_2019_9762_MOESM15_ESM.xlsx-Fig1b-Unnamed_255
Caption: Patient clinical data (deidentified) were provided in the Supplementary Data **1**  Source Data
Genes (7): CCNYL1, CRYGN, DNAJC11, DNAJC18, OR4Q3, UBTD1, UGT8

Column: 41467_2019_9762_MOESM15_ESM.xlsx-Fig1b-Unnamed_256
Caption: Patient clinical data (deidentified) were provided in the Supplementary Data **1**  Source Data
Genes (7): CFAP43, EPHA6, OR4M1, RCC2, STK32A, VEGFC, ZNF425

Column: 41467_2019_9762_MOESM15_ESM.xlsx-Fig1b-Unnamed_257
Caption: Patient clinical data (deidentified) were provided in the Supplementary Data **1**  Source Data
Genes (7): AJAP1, C3orf38, LRRC27, LVRN, RNASE12, SLC23A3, WFS1

Column: 41467_2019_9762_MOESM15_ESM.xlsx-Fig1b-Unnamed_258
Caption: Patient clinical data (deidentified) were provided in the Supplementary Data **1**  Source Data
Genes (7): DTWD2, MTFR1L, NSD2, POTEM, RABL3, TNKS2, ZNF746

Column: 41467_2019_9762_MOESM15_ESM.xlsx-Fig1b-Unnamed_259
Caption: Patient clinical data (deidentified) were provided in the Supplementary Data **1**  Source Data
Genes (8): ATP6V0E2, CTNNBIP1, GPBAR1, NELFA, RELL2, SLC9C1, TMEM253, TRIM8

Column: 41467_2019_9762_MOESM15_ESM.xlsx-Fig1b-Unnamed_260
Caption: Patient clinical data (deidentified) were provided in the Supplementary Data **1**  Source Data
Genes (7): CBLN3, CHSY3, KAZALD1, RBM33, RSRP1, SLC16A14, ZNF141

Column: 41467_2019_9762_MOESM15_ESM.xlsx-Fig1b-Unnamed_261
Caption: Patient clinical data (deidentified) were provided in the Supplementary Data **1**  Source Data
Genes (6): AGTRAP, GALNTL5, ILDR1, SFXN3, SLBP, STING1

Column: 41467_2019_9762_MOESM15_ESM.xlsx-Fig1b-Unnamed_262
Caption: Patient clinical data (deidentified) were provided in the Supplementary Data **1**  Source Data
Genes (6): FAM170A, GLRA3, PITHD1, RAB43, RNF133, SLC25A28

Column: 41467_2019_9762_MOESM15_ESM.xlsx-Fig1b-Unnamed_263
Caption: Patient clinical data (deidentified) were provided in the Supplementary Data **1**  Source Data
Genes (6): ACOX3, DAW1, ELOVL3, GIMAP7, KY, MAN1C1

Column: 41467_2019_9762_MOESM15_ESM.xlsx-Fig1b-Unnamed_264
Caption: Patient clinical data (deidentified) were provided in the Supplementary Data **1**  Source Data
Genes (6): CATSPER3, MARVELD1, NIPAL3, SPARCL1, TEX44, ZNF467

Column: 41467_2019_9762_MOESM15_ESM.xlsx-Fig1b-Unnamed_265
Caption: Patient clinical data (deidentified) were provided in the Supplementary Data **1**  Source Data
Genes (6): PCGF6, PIKFYVE, SELENON, SMARCA5, TICAM2, ZNF800

Column: 41467_2019_9762_MOESM15_ESM.xlsx-Fig1b-Unnamed_266
Caption: Patient clinical data (deidentified) were provided in the Supplementary Data **1**  Source Data
Genes (5): DND1, GIMAP1, LOXL4, SORBS2, TMPRSS7

Column: 41467_2019_9762_MOESM15_ESM.xlsx-Fig1b-Unnamed_267
Caption: Patient clinical data (deidentified) were provided in the Supplementary Data **1**  Source Data
Genes (6): CD200R1L, PLEKHG5, PRSS12, SPMIP10, TIGD1, ZDHHC16

Column: 41467_2019_9762_MOESM15_ESM.xlsx-Fig1b-Unnamed_268
Caption: Patient clinical data (deidentified) were provided in the Supplementary Data **1**  Source Data
Genes (6): C7orf33, CFAP65, CPZ, LNP1, LRRC47, PCGF5

Column: 41467_2019_9762_MOESM15_ESM.xlsx-Fig1b-Unnamed_269
Caption: Patient clinical data (deidentified) were provided in the Supplementary Data **1**  Source Data
Genes (5): ADGRA1, C2orf72, CFAP100, DISP3, NOP14

Column: 41467_2019_9762_MOESM15_ESM.xlsx-Fig1b-Unnamed_270
Caption: Patient clinical data (deidentified) were provided in the Supplementary Data **1**  Source Data
Genes (6): C5orf46, FAM193A, KIF17, LZTS2, RTP5, UBN2

Column: 41467_2019_9762_MOESM15_ESM.xlsx-Fig1b-Unnamed_271
Caption: Patient clinical data (deidentified) were provided in the Supplementary Data **1**  Source Data
Genes (6): HES4, LCOR, TAS2R39, UNC80, USO1, VGLL3

Column: 41467_2019_9762_MOESM15_ESM.xlsx-Fig1b-Unnamed_272
Caption: Patient clinical data (deidentified) were provided in the Supplementary Data **1**  Source Data
Genes (6): GRHL3, NKX6-2, RUFY4, SPINK6, TAS2R40, UNC5C

Column: 41467_2019_9762_MOESM15_ESM.xlsx-Fig1b-Unnamed_273
Caption: Patient clinical data (deidentified) were provided in the Supplementary Data **1**  Source Data
Genes (7): ANKHD1-EIF4EBP3, DUSP28, IL22RA1, LAMTOR3, MRPL43, OR5K2, TAS2R41

Column: 41467_2019_9762_MOESM15_ESM.xlsx-Fig1b-Unnamed_274
Caption: Patient clinical data (deidentified) were provided in the Supplementary Data **1**  Source Data
Genes (7): AFAP1L2, CNPY1, ESPNL, MIIP, OR5H14, PDE5A, SPINK14

Column: 41467_2019_9762_MOESM15_ESM.xlsx-Fig1b-Unnamed_275
Caption: Patient clinical data (deidentified) were provided in the Supplementary Data **1**  Source Data
Genes (5): CATIP, CELA2A, OR5H15, PYROXD2, SLC4A4

Column: 41467_2019_9762_MOESM15_ESM.xlsx-Fig1b-Unnamed_276
Caption: Patient clinical data (deidentified) were provided in the Supplementary Data **1**  Source Data
Genes (7): ATP5MK, GPATCH3, IGIP, OR5K3, RBM44, SAP30, TCAF2

Column: 41467_2019_9762_MOESM15_ESM.xlsx-Fig1b-Unnamed_277
Caption: Patient clinical data (deidentified) were provided in the Supplementary Data **1**  Source Data
Genes (7): AQP12A, ATAD1, INPP4B, OR5K4, PRDM16, TIFAB, ZNF775

Column: 41467_2019_9762_MOESM15_ESM.xlsx-Fig1b-Unnamed_278
Caption: Patient clinical data (deidentified) were provided in the Supplementary Data **1**  Source Data
Genes (7): ARHGAP19, ATG9B, CTXN3, KLHL30, PLA2G2F, PROM1, STX19

Column: 41467_2019_9762_MOESM15_ESM.xlsx-Fig1b-Unnamed_279
Caption: Patient clinical data (deidentified) were provided in the Supplementary Data **1**  Source Data
Genes (7): ARGFX, CEP85, ECSCR, HERC3, KNDC1, LSMEM1, PLEKHM3

Column: 41467_2019_9762_MOESM15_ESM.xlsx-Fig1b-Unnamed_280
Caption: Patient clinical data (deidentified) were provided in the Supplementary Data **1**  Source Data
Genes (5): C2orf80, GRXCR2, ITPRIP, NMNAT1, PHOX2B

Column: 41467_2019_9762_MOESM15_ESM.xlsx-Fig1b-Unnamed_282
Caption: Patient clinical data (deidentified) were provided in the Supplementary Data **1**  Source Data
Genes (5): MTG1, PINK1, SNORC, STBD1, TXNRD3

Column: 41467_2019_9762_MOESM15_ESM.xlsx-Fig1b-Unnamed_283
Caption: Patient clinical data (deidentified) were provided in the Supplementary Data **1**  Source Data
Genes (6): BBIP1, CCNI2, CDKL2, OR6B2, PRAMEF1, TAS2R60

Column: 41467_2019_9762_MOESM15_ESM.xlsx-Fig1b-Unnamed_284
Caption: Patient clinical data (deidentified) were provided in the Supplementary Data **1**  Source Data
Genes (5): CTAGE6, DYTN, FANK1, PAPSS1, PRAMEF2

Column: 41467_2019_9762_MOESM15_ESM.xlsx-Fig1b-Unnamed_285
Caption: Patient clinical data (deidentified) were provided in the Supplementary Data **1**  Source Data
Genes (6): ASB18, LDB2, NADK, OPALIN, TMED7-TICAM2, TSPAN33

Column: 41467_2019_9762_MOESM15_ESM.xlsx-Fig1b-Unnamed_286
Caption: Patient clinical data (deidentified) were provided in the Supplementary Data **1**  Source Data
Genes (5): AGBL3, LRAT, PHACTR4, SYCE1, VWC2L

Column: 41467_2019_9762_MOESM15_ESM.xlsx-Fig1b-Unnamed_290
Caption: Patient clinical data (deidentified) were provided in the Supplementary Data **1**  Source Data
Genes (5): CPLANE2, GARIN1A, PRAP1, PRR21, RAB28

Column: 41467_2019_9762_MOESM15_ESM.xlsx-Fig1b-Unnamed_291
Caption: Patient clinical data (deidentified) were provided in the Supplementary Data **1**  Source Data
Genes (5): AQP12B, OR4F5, STRA8, TMPRSS11D, ZNF511

Column: 41467_2019_9762_MOESM15_ESM.xlsx-Fig1b-Unnamed_295
Caption: Patient clinical data (deidentified) were provided in the Supplementary Data **1**  Source Data
Genes (5): CLOCK, D2HGDH, KCP, LIN28A, PSTK

Column: 41467_2019_9762_MOESM15_ESM.xlsx-Fig1c-Unnamed_3
Caption: Patient clinical data (deidentified) were provided in the Supplementary Data **1**  Source Data
Genes (40): AANAT, ACTB, ADRB3, ANK1, APLP1, ASIC2, ASPH, ATP6AP1, BYSL, C6, CCND1, CCNE1, CDK4, CPM, CST1, CYP24A1, DDAH1, DEFB4A, DUSP22, EEF1A2, EGFR, ENTPD6, ERBB2, IGFBP7, IVL, KRAS, KRT1, LAMA3, MBIP, MCF2L2, MCL1, MECOM, MET, MOCS1, NKX2-1, OPCML, OR4K5, TCIM, TERT, TPPP

Column: 41467_2019_9762_MOESM15_ESM.xlsx-Fig1c-Unnamed_4
Caption: Patient clinical data (deidentified) were provided in the Supplementary Data **1**  Source Data
Genes (41): ACOX1, ADCY8, AHR, ARNT, ATP11B, ATP4A, BCAT1, BRMS1L, C7, CA8, CCL1, CCND3, CEP72, CHRNB3, CLDN11, CLIC2, CPM, CST1, CST2, CYP27B1, DOCK2, EIF4EBP1, EVX1, FGF19, GPC1, GRB7, IDO2, IGSF9B, KDR, KRT2, MDM2, NFYA, NPBWR2, NPC1, OR11H2, OR4F3, PFDN4, SEC61G, SPAG11B, SSPN, UQCRFS1

Column: 41467_2019_9762_MOESM15_ESM.xlsx-Fig1c-Unnamed_5
Caption: Patient clinical data (deidentified) were provided in the Supplementary Data **1**  Source Data
Genes (44): ACTG1, APOBEC2, B4GALNT1, BCL9, C9, CALCR, CAPNS1, CCL2, CCND1, CDH4, CEBPD, CHRNA4, CST2, CST3, CTAG1B, DEFB103B, DNAH8, FGFR1, FOXI1, HOXA2, IKBKB, ITPR2, KCNQ2, KCNQ3, KIT, KRT5, LAMP3, LANCL2, LYZ, METTL1, MYEOV, NCAPD3, NDUFA10, OR4F5, OR4N2, PNMT, PRKCI, RALGAPA1, RASSF8, RBBP8, SMCP, URI1, ZDHHC11, ZNF217

Column: 41467_2019_9762_MOESM15_ESM.xlsx-Fig1c-Unnamed_6
Caption: Patient clinical data (deidentified) were provided in the Supplementary Data **1**  Source Data
Genes (45): ACAD8, APOH, BCAS1, BHLHE41, BIRC5, CCL7, CCNE1, CPT1A, CREB1, CRH, CST3, CST4, CTSK, DAAM2, DAB2, DCUN1D1, DEFB104A, DGKB, EDN3, GABRP, GLO1, HDAC4, HOXA3, KCNQ2, KRAS, KRIT1, KRT6A, MDM2, METTL1, MRGPRD, MYT1, OR4K2, PDCD5, PDGFRA, PDXDC1, PLAT, RIOK3, S100A8, SKIL, ST3GAL1, STAR, TCAP, TEX28, TSPAN31, VOPP1

Column: 41467_2019_9762_MOESM15_ESM.xlsx-Fig1c-Unnamed_7
Caption: Patient clinical data (deidentified) were provided in the Supplementary Data **1**  Source Data
Genes (47): APOH, ASB1, B3GAT1, CACNG1, CCL8, CD22, CDK6, CNOT2, CRYGA, CST4, CST5, CTSS, CTTN, CYP7A1, DEFB105A, DKC1, DOK5, FGF10, GLP1R, GSDME, HOXA4, IRAG2, KCNMB1, KLHL24, KRT6B, LMNTD1, MRGPRF, NOMO1, OPRL1, OR4F16, POLB, POLR2B, POTEB, POTEG, PPP1R3D, RMC1, S100A9, SLA, SLC2A2, STARD3, TACC1, TCFL5, TREM2, TSFM, TSPAN31, VSTM2A, ZNF536

Column: 41467_2019_9762_MOESM15_ESM.xlsx-Fig1c-Unnamed_8
Caption: Patient clinical data (deidentified) were provided in the Supplementary Data **1**  Source Data
Genes (41): ADAM9, ARHGDIA, BPTF, CCL11, CEBPA, CRYGB, CST5, CTDSP2, CYP51A1, DEFB106A, DIDO1, DNASE1L1, ECM1, ETV1, FGF3, FNTA, FOXA2, FYB1, GUCA1A, HOXA5, IKZF3, KRT82, LCP2, LRFN2, NTAN1, OR11H12, POP4, PPAT, PTK6, S100A12, SLC20A2, SLC35D4, SSPN, SYCP2, TG, THYN1, TPCN2, TSFM, TSHZ2, YEATS2, YEATS4

Column: 41467_2019_9762_MOESM15_ESM.xlsx-Fig1c-Unnamed_9
Caption: Patient clinical data (deidentified) were provided in the Supplementary Data **1**  Source Data
Genes (41): ASH2L, AVIL, CA4, CABLES1, CCL13, CCN4, CCT2, CDH26, CEBPG, CRYGC, DEFB107A, EMD, ENSA, EVX1, FGF4, FOXA2, GDNF, GUCA1B, HOXA6, KCNJ2, KRT75, LTO1, MCCC1, MIEN1, NPBWR1, NTM, OR4Q3, OS9, PEX1, RASSF8, REST, SEC62, SLIT3, SPRR1A, SRMS, SSTR4, TREML2, TWIST2, VDAC3, YTHDF1, ZNF507

Column: 41467_2019_9762_MOESM15_ESM.xlsx-Fig1c-Unnamed_10
Caption: Patient clinical data (deidentified) were provided in the Supplementary Data **1**  Source Data
Genes (39): BAG4, CACNG1, CCT6B, CDK14, CRYGD, DEFB103A, EEF1AKMT3, F8, FAM217B, FCGR1A, FGFR1OP2, FRS2, GHR, GID8, GNA12, HHLA1, HOXA7, IGHMBP2, JAM3, KAT6A, KCNIP1, KCNJ16, KRT71, LYN, MAP6D1, MDFI, OR4M1, OS9, OTOS, PGAP3, SGCB, SPRR1B, SSTR4, TBCB, TCEA2, THBD, TNIK, TSHZ3, TTC39C

Column: 41467_2019_9762_MOESM15_ESM.xlsx-Fig1c-Unnamed_11
Caption: Patient clinical data (deidentified) were provided in the Supplementary Data **1**  Source Data
Genes (36): ANKRD29, ARFGAP1, B3GNT5, CD7, CHRNA6, COPS9, COX6B1, CPSF6, CST8, EEF1AKMT3, EEF1B2, ERLIN2, FLNA, GLB1L2, GPER1, GPR160, HMGCS1, HOXA9, KPNA2, KRT74, MCM4, MOCS1, MTERF1, NDRG1, OARD1, PHACTR3, PLEKHF1, POTEM, PPFIA1, SPDL1, SPINK2, SPRR2A, THBD, TM7SF3, TMEM98, TPD52L2

Column: 41467_2019_9762_MOESM15_ESM.xlsx-Fig1c-Unnamed_12
Caption: Patient clinical data (deidentified) were provided in the Supplementary Data **1**  Source Data
Genes (36): AP3M2, ATP23, C19orf12, C5orf58, CD79B, CD93, CMKLR2, COL20A1, COX7A1, CST7, DNAI7, FADD, FAM90A7, FLG, FZD1, G6PD, HNRNPA2B1, HOXA10, IL7R, KHDRBS3, KLHL6, KRT72, MOS, MYNN, NFYA, OR6B3, PLPBP, PRKAR1A, RAB3IP, SPRR2B, SRP72, TMEM132E, TNFRSF6B, TSPO2, VPS26B, ZNF831

Column: 41467_2019_9762_MOESM15_ESM.xlsx-Fig1c-Unnamed_13
Caption: Patient clinical data (deidentified) were provided in the Supplementary Data **1**  Source Data
Genes (31): AGAP2, ARFRP1, BEST3, CDK3, CLDN12, CLOCK, CST8, DDHD2, DKK4, EFR3A, EIF5A2, ETV2, FAM90A8, FMO5, GLB1L3, GOLGA6L6, HOXA1, HOXA11, IDH1, INTS13, KRT6C, LIFR, MYBL1, NXT1, OPN1MW, PGC, PRKCA, SLC17A9, SPACA3, TESMIN, UNC5CL

Column: 41467_2019_9762_MOESM15_ESM.xlsx-Fig1c-Unnamed_14
Caption: Patient clinical data (deidentified) were provided in the Supplementary Data **1**  Source Data
Genes (31): ADGRA2, AGAP2, AKAP9, BHLHE41, CD93, CEP135, CHAD, DNAAF11, DPY19L3, FAM90A18, FGF19, GDI1, GJA5, GOLGA7, GPI, HOXA13, HOXA2, KRT73, LRRC10, MAP2K6, NAPB, NDUFS1, OPRK1, OR4F29, OXCT1, PRPH2, RGS19, SLC7A14, SPATA19, SPRR2D, TREML1

Column: 41467_2019_9762_MOESM15_ESM.xlsx-Fig1c-Unnamed_15
Caption: Patient clinical data (deidentified) were provided in the Supplementary Data **1**  Source Data
Genes (25): BIRC7, CLTC, FAM90A9, FFAR1, FZD5, GJA8, GZF1, HOXA3, IL9R, INSYN2B, KRT77, LRRC31, LSM1, NXT1, OR6B2, PAICS, PDE7A, PRKAA1, PRPF6, PSMD12, SHANK2, SPRR2E, STEAP1, TBCC, THAP1

Column: 41467_2019_9762_MOESM15_ESM.xlsx-Fig1c-Unnamed_16
Caption: Patient clinical data (deidentified) were provided in the Supplementary Data **1**  Source Data
Genes (24): ANKIB1, ASAP1, BHLHE23, COL1A1, ETFRF1, FAM90A10, FFAR3, GGTLC1, GMEB2, HOXA4, KLF7, MECP2, MYEOV, NMU, NOTCH2, NSD3, PENK, PHC3, PRLR, RNF170, RPL38, SPRR2F, TFEB, VSX1

Column: 41467_2019_9762_MOESM15_ESM.xlsx-Fig1c-Unnamed_17
Caption: Patient clinical data (deidentified) were provided in the Supplementary Data **1**  Source Data
Genes (25): ACTRT3, ADAM23, ANO1, APMAP, BRF2, COX11, CSTL1, DCUN1D4, DEFB107B, FAM135B, FFAR2, GINS4, HOXA5, KCNK5, LMNTD1, MPP1, NKAIN4, PDZK1, PLAG1, PRR21, PTGER4, SAMD9, SOX9, SPRR2G, STMN3

Column: 41467_2019_9762_MOESM15_ESM.xlsx-Fig1c-Unnamed_18
Caption: Patient clinical data (deidentified) were provided in the Supplementary Data **1**  Source Data
Genes (23): ADGRL3, CSH1, CST9L, DEFB104B, HOOK3, HOXA6, HPN, LRRC34, MRGPRD, MTCP1, NAPB, NCR2, NRP2, PHF20L1, PI4KB, PLEKHA2, PRKDC, RAD1, RTEL1, SPRR3, SSTR2, VPS50, VSTM2B

Column: 41467_2019_9762_MOESM15_ESM.xlsx-Fig1c-Unnamed_19
Caption: Patient clinical data (deidentified) were provided in the Supplementary Data **1**  Source Data
Genes (22): AXIN2, CHIC2, CSH2, CST9, DEFB106B, FASTKD2, GATAD1, GZF1, HOXA7, LCE2B, LRP3, MED20, MRGPRF, OPN1LW, PRKAB2, RAB2A, RPL22L1, RPL37, SMIM19, SOX18, ZFAT, ZNF703

Column: 41467_2019_9762_MOESM15_ESM.xlsx-Fig1c-Unnamed_20
Caption: Patient clinical data (deidentified) were provided in the Supplementary Data **1**  Source Data
Genes (19): CFAP69, CSHL1, DEFB105B, EXOC1, FRS3, GPAT4, HOXA9, LIME1, LRRIQ4, MAG, MRPL21, PGLYRP4, PSMB4, RAB11FIP1, RP1, RPL10, SELENOP, SLC16A6, SYNDIG1

Column: 41467_2019_9762_MOESM15_ESM.xlsx-Fig1c-Unnamed_21
Caption: Patient clinical data (deidentified) were provided in the Supplementary Data **1**  Source Data
Genes (22): ACSS1, APOBEC2, COG1, CSNK1D, CST11, FAM90A14, HOXA10, INO80D, NKX6-3, NPHS1, PGLYRP3, PSMD4, RBM48, RPS20, SAMD7, SKP2, TM2D2, TMEM165, TMEM71, TPCN2, UCKL1, VAMP7

Column: 41467_2019_9762_MOESM15_ESM.xlsx-Fig1c-Unnamed_22
Caption: Patient clinical data (deidentified) were provided in the Supplementary Data **1**  Source Data
Genes (15): CMTR1, GGTLC1, HELZ, HOXA11, LELP1, LTO1, PCMTD2, PEPD, PLPP5, RFX5, SDCBP, SLC1A3, SLC25A10, SPAG11A, ZDBF2

Column: 41467_2019_9762_MOESM15_ESM.xlsx-Fig1c-Unnamed_23
Caption: Patient clinical data (deidentified) were provided in the Supplementary Data **1**  Source Data
Genes (17): ABCA10, CRACD, CSTL1, CYB561, FAM90A19, FXYD1, GOT1L1, GTPBP10, HOXA13, PARD3B, RORC, SLC2A4RG, SNAI2, SPRR4, UBR2, VBP1, ZBTB35

Column: 41467_2019_9762_MOESM15_ESM.xlsx-Fig1c-Unnamed_24
Caption: Patient clinical data (deidentified) were provided in the Supplementary Data **1**  Source Data
Genes (16): ABCA9, ACE, CPO, CST9L, DAAM2, F8A1, FXYD3, ICA1, LCE4A, OSMR, S100A10, SAMD9L, TCEA1, UNC5D, USP46, ZNF512B

Column: 41467_2019_9762_MOESM15_ESM.xlsx-Fig1c-Unnamed_25
Caption: Patient clinical data (deidentified) were provided in the Supplementary Data **1**  Source Data
Genes (16): ABCA8, BICRAL, CST9, DDX5, FNDC11, IL6, LETM2, MDH1B, NUP155, POLR2I, RASL11B, S100A11, S100A7A, TEX47, TTPA, UBL4A

Column: 41467_2019_9762_MOESM15_ESM.xlsx-Fig1c-Unnamed_26
Caption: Patient clinical data (deidentified) were provided in the Supplementary Data **1**  Source Data
Genes (16): CD300C, DLX3, ITGB8, KCNU1, LAGE3, LCE1A, METTL21A, OC90, PAIP1, PPDPF, SCN1B, SRD5A3, UBE2V2, USP49, VPS72, ZNF804B

Column: 41467_2019_9762_MOESM15_ESM.xlsx-Fig1c-Unnamed_27
Caption: Patient clinical data (deidentified) were provided in the Supplementary Data **1**  Source Data
Genes (16): CCNYL1, CD300A, CST11, CWH43, DLX4, DNAJC5, HEPACAM2, HTRA4, LCE1B, LFNG, MRPS30, NSMAF, PRICKLE4, SLC10A3, TCHH, TYROBP

Column: 41467_2019_9762_MOESM15_ESM.xlsx-Fig1c-Unnamed_28
Caption: Patient clinical data (deidentified) were provided in the Supplementary Data **1**  Source Data
Genes (15): ADAM32, ARSG, ERN1, FAM133B, FIP1L1, LCE1C, MEOX2, NNT, PIKFYVE, RGS20, TKTL1, TREM2, TUFT1, UQCRFS1, ZGPAT

Column: 41467_2019_9762_MOESM15_ESM.xlsx-Fig1c-Unnamed_29
Caption: Patient clinical data (deidentified) were provided in the Supplementary Data **1**  Source Data
Genes (13): ABCA6, EVPL, GGH, H2AC18, HELZ2, IKBKG, LCE1D, NOA1, NUDT1, STEAP2, TREM1, TTC33, USF2

Column: 41467_2019_9762_MOESM15_ESM.xlsx-Fig1c-Unnamed_30
Caption: Patient clinical data (deidentified) were provided in the Supplementary Data **1**  Source Data
Genes (14): ABCA5, AMACR, BPTF, COXFA4, CYP7B1, FAM50A, H2AC20, HOPX, LCE1E, LRRD1, MRPS10, PLEKHM3, ZBTB46, ZNF146

Column: 41467_2019_9762_MOESM15_ESM.xlsx-Fig1c-Unnamed_31
Caption: Patient clinical data (deidentified) were provided in the Supplementary Data **1**  Source Data
Genes (13): C2orf80, CDC42EP4, FASN, H2BC21, LCE1F, LNX1, MTFR1, NIPBL, NPY, SAMD10, SAYSD1, SPRY3, URI1

Column: 41467_2019_9762_MOESM15_ESM.xlsx-Fig1c-Unnamed_32
Caption: Patient clinical data (deidentified) were provided in the Supplementary Data **1**  Source Data
Genes (12): ABHD16B, DYTN, FDXR, H4C14, LCE2A, NOL11, OCIAD2, PDCD5, PDGFA, RAI14, ST18, TRERF1

Column: 41467_2019_9762_MOESM15_ESM.xlsx-Fig1c-Unnamed_33
Caption: Patient clinical data (deidentified) were provided in the Supplementary Data **1**  Source Data
Genes (11): CTAG2, FBXO4, FOXJ1, GARRE1, LCE2C, LRFN2, PIP5K1A, PITPNC1, PMS2, SPATA18, TOX

Column: 41467_2019_9762_MOESM15_ESM.xlsx-Fig1c-Unnamed_34
Caption: Patient clinical data (deidentified) were provided in the Supplementary Data **1**  Source Data
Genes (12): ANXA9, ARL9, CACNG5, GAA, LCE2D, LKAAEAR1, PRKAR1B, RB1CC1, SLC45A2, TMLHE, ZFAND3, ZNF536

Column: 41467_2019_9762_MOESM15_ESM.xlsx-Fig1c-Unnamed_35
Caption: Patient clinical data (deidentified) were provided in the Supplementary Data **1**  Source Data
Genes (11): AASDH, C20orf204, CACNG4, GALK1, ITGA10, LCE3A, LYPLA1, PLXNA3, RAC1, RXFP3, TREML2

Column: 41467_2019_9762_MOESM15_ESM.xlsx-Fig1c-Unnamed_36
Caption: Patient clinical data (deidentified) were provided in the Supplementary Data **1**  Source Data
Genes (11): AMZ2, ARFGEF1, FAM3A, GCGR, KCNK16, LCE3B, PDCL2, PEX11B, RPA3, UBA2, WDR70

Column: 41467_2019_9762_MOESM15_ESM.xlsx-Fig1c-Unnamed_37
Caption: Patient clinical data (deidentified) were provided in the Supplementary Data **1**  Source Data
Genes (10): BRIX1, COPS5, FSCN1, FUNDC2, GH1, KCNK17, KPRP, SDK2, SELENBP1, TMEM147

Column: 41467_2019_9762_MOESM15_ESM.xlsx-Fig1c-Unnamed_38
Caption: Patient clinical data (deidentified) were provided in the Supplementary Data **1**  Source Data
Genes (11): BRCC3, BTBD9, CCL28, FAM20A, GH2, LCE6A, POP4, PRPF3, RRS1, SCFD2, SP4

Column: 41467_2019_9762_MOESM15_ESM.xlsx-Fig1c-Unnamed_39
Caption: Patient clinical data (deidentified) were provided in the Supplementary Data **1**  Source Data
Genes (11): FOXP4, GSX2, H2AB3, HCST, MTNAP1, PRR9, SEC22B, SPIDR, TMEM267, TWIST1, UTS2R

Column: 41467_2019_9762_MOESM15_ESM.xlsx-Fig1c-Unnamed_40
Caption: Patient clinical data (deidentified) were provided in the Supplementary Data **1**  Source Data
Genes (10): AGXT2, CHD1L, GPS1, KPLCE, RAB39B, SGK3, TAF8, UPK1A, WIPI1, ZNF12

Column: 41467_2019_9762_MOESM15_ESM.xlsx-Fig1c-Unnamed_41
Caption: Patient clinical data (deidentified) were provided in the Supplementary Data **1**  Source Data
Genes (9): AIMP2, CCDC167, CPLANE1, GAB3, GPRC5C, GRB2, LRRC66, PDE4DIP, SLC7A9

Column: 41467_2019_9762_MOESM15_ESM.xlsx-Fig1c-Unnamed_42
Caption: Patient clinical data (deidentified) were provided in the Supplementary Data **1**  Source Data
Genes (7): CTAG1A, DNAI2, GRIN2C, MAFK, PARP8, SETDB1, ZNF507

Column: 41467_2019_9762_MOESM15_ESM.xlsx-Fig1c-Unnamed_43
Caption: Patient clinical data (deidentified) were provided in the Supplementary Data **1**  Source Data
Genes (6): H3-3B, HAUS5, MAD1L1, SPEF2, SV2A, VCF1

Column: 41467_2019_9762_MOESM15_ESM.xlsx-Fig1c-Unnamed_44
Caption: Patient clinical data (deidentified) were provided in the Supplementary Data **1**  Source Data
Genes (8): ADAMTS12, BHLHE22, EIF3B, H2AB2, HLF, OARD1, RBM8A, ZNF345

Column: 41467_2019_9762_MOESM15_ESM.xlsx-Fig1c-Unnamed_45
Caption: Patient clinical data (deidentified) were provided in the Supplementary Data **1**  Source Data
Genes (10): CARD6, CLIP3, DNAH11, ERVMER34-1, H2AB1, ICAM2, KIF6, MRPL15, SF3B4, TTYH2

Column: 41467_2019_9762_MOESM15_ESM.xlsx-Fig1c-Unnamed_46
Caption: Patient clinical data (deidentified) were provided in the Supplementary Data **1**  Source Data
Genes (9): ATP6V1H, CD300LB, F8A2, LMBRD2, LSM14A, MRPL58, PIAS3, TAX1BP1, TSPO2

Column: 41467_2019_9762_MOESM15_ESM.xlsx-Fig1c-Unnamed_47
Caption: Patient clinical data (deidentified) were provided in the Supplementary Data **1**  Source Data
Genes (9): C1QTNF3, F8A3, FOXK2, GAPDHS, KIF19, SEMA6C, SKAP2, SNTG1, UNC5CL

Column: 41467_2019_9762_MOESM15_ESM.xlsx-Fig1c-Unnamed_48
Caption: Patient clinical data (deidentified) were provided in the Supplementary Data **1**  Source Data
Genes (8): BPNT2, CD300LF, CYTH3, EMB, ITGA3, MDGA1, POLR3C, ZBTB32

Column: 41467_2019_9762_MOESM15_ESM.xlsx-Fig1c-Unnamed_49
Caption: Patient clinical data (deidentified) were provided in the Supplementary Data **1**  Source Data
Genes (7): ARMC1, ITGB4, MROH2B, NFE2L3, TREML4, TXNIP, ZNF571

Column: 41467_2019_9762_MOESM15_ESM.xlsx-Fig1c-Unnamed_50
Caption: Patient clinical data (deidentified) were provided in the Supplementary Data **1**  Source Data
Genes (9): CEP112, CHD7, EGFLAM, KCNJ2, LSR, MTMR11, OPN1MW2, PHF14, RPL7L1

Column: 41467_2019_9762_MOESM15_ESM.xlsx-Fig1c-Unnamed_51
Caption: Patient clinical data (deidentified) were provided in the Supplementary Data **1**  Source Data
Genes (8): FXYD7, HDAC9, KCNJ16, MLLT11, NADK2, SLC39A11, SMIM9, TREML1

Column: 41467_2019_9762_MOESM15_ESM.xlsx-Fig1c-Unnamed_52
Caption: Patient clinical data (deidentified) were provided in the Supplementary Data **1**  Source Data
Genes (6): CPA6, FXYD5, KPNA2, RAPGEF5, TDRKH, UGT3A1

Column: 41467_2019_9762_MOESM15_ESM.xlsx-Fig1c-Unnamed_53
Caption: Patient clinical data (deidentified) were provided in the Supplementary Data **1**  Source Data
Genes (6): C17orf58, CAPSL, CD160, GPATCH1, LGALS3BP, SOX17

Column: 41467_2019_9762_MOESM15_ESM.xlsx-Fig1c-Unnamed_54
Caption: Patient clinical data (deidentified) were provided in the Supplementary Data **1**  Source Data
Genes (9): AP5Z1, CELF3, CHCHD7, CMC4, DNAJC21, LLGL2, PEX39, PSENEN, RAB37

Column: 41467_2019_9762_MOESM15_ESM.xlsx-Fig1c-Unnamed_55
Caption: Patient clinical data (deidentified) were provided in the Supplementary Data **1**  Source Data
Genes (7): ARL4A, CD300E, CLXN, LPO, TTC23L, VPS45, ZNF302

Column: 41467_2019_9762_MOESM15_ESM.xlsx-Fig1c-Unnamed_56
Caption: Patient clinical data (deidentified) were provided in the Supplementary Data **1**  Source Data
Genes (7): C6orf132, CSPP1, GPNMB, GPR142, LIN37, MAFG, POGZ

Column: 41467_2019_9762_MOESM15_ESM.xlsx-Fig1c-Unnamed_57
Caption: Patient clinical data (deidentified) were provided in the Supplementary Data **1**  Source Data
Genes (7): AGR2, BTBD17, MAP3K3, RPRD2, SLC7A10, UGT3A2, VCPIP1

Column: 41467_2019_9762_MOESM15_ESM.xlsx-Fig1c-Unnamed_58
Caption: Patient clinical data (deidentified) were provided in the Supplementary Data **1**  Source Data
Genes (6): CA14, IGF2BP3, MPO, NIM1K, PREX2, TSHZ3

Column: 41467_2019_9762_MOESM15_ESM.xlsx-Fig1c-Unnamed_59
Caption: Patient clinical data (deidentified) were provided in the Supplementary Data **1**  Source Data
Genes (7): GRAMD1A, KDELR2, NBPF14, RANBP3L, RNF170, TOMM6, TRIM37

Column: 41467_2019_9762_MOESM15_ESM.xlsx-Fig1c-Unnamed_60
Caption: Patient clinical data (deidentified) were provided in the Supplementary Data **1**  Source Data
Genes (6): ADAP1, LCE2B, NME1, POMK, RICTOR, ZFP14

Column: 41467_2019_9762_MOESM15_ESM.xlsx-Fig1c-Unnamed_61
Caption: Patient clinical data (deidentified) were provided in the Supplementary Data **1**  Source Data
Genes (6): HOOK3, NME2, NUP42, RIMOC1, RNF115, ZNF529

Column: 41467_2019_9762_MOESM15_ESM.xlsx-Fig1c-Unnamed_62
Caption: Patient clinical data (deidentified) were provided in the Supplementary Data **1**  Source Data
Genes (7): CPSF4L, HAMP, HIBADH, NPTX1, PLCXD3, TMOD4, TRIM55

Column: 41467_2019_9762_MOESM15_ESM.xlsx-Fig1c-Unnamed_63
Caption: Patient clinical data (deidentified) were provided in the Supplementary Data **1**  Source Data
Genes (6): CBX3, CERS2, DNAJC5B, HCN1, P4HB, PRODH2

Column: 41467_2019_9762_MOESM15_ESM.xlsx-Fig1c-Unnamed_64
Caption: Patient clinical data (deidentified) were provided in the Supplementary Data **1**  Source Data
Genes (6): C5orf34, CHST8, CRNN, FAM110B, PDE6G, SNX13

Column: 41467_2019_9762_MOESM15_ESM.xlsx-Fig1c-Unnamed_65
Caption: Patient clinical data (deidentified) were provided in the Supplementary Data **1**  Source Data
Genes (6): ANXA2R, BOLA1, IQCE, KCTD15, PDK2, TGS1

Column: 41467_2019_9762_MOESM15_ESM.xlsx-Fig1c-Unnamed_66
Caption: Patient clinical data (deidentified) were provided in the Supplementary Data **1**  Source Data
Genes (6): APH1A, CD300LD, PECAM1, PLEKHF1, SUN1, XKR4

Column: 41467_2019_9762_MOESM15_ESM.xlsx-Fig1c-Unnamed_67
Caption: Patient clinical data (deidentified) were provided in the Supplementary Data **1**  Source Data
Genes (5): PCMTD1, PLEKHO1, RBM42, SEPTIN4, SOSTDC1

Column: 41467_2019_9762_MOESM15_ESM.xlsx-Fig1c-Unnamed_68
Caption: Patient clinical data (deidentified) were provided in the Supplementary Data **1**  Source Data
Genes (5): ACP6, C8orf34, LRFN3, OSBPL3, PRKAR1A

Column: 41467_2019_9762_MOESM15_ESM.xlsx-Fig1c-Unnamed_69
Caption: Patient clinical data (deidentified) were provided in the Supplementary Data **1**  Source Data
Genes (6): CCDC152, GPHRB, IGFLR1, PRKCA, TMEM68, WIPI2

Column: 41467_2019_9762_MOESM15_ESM.xlsx-Fig1c-Unnamed_71
Caption: Patient clinical data (deidentified) were provided in the Supplementary Data **1**  Source Data
Genes (5): C19orf12, MRPS21, PRPSAP1, TSPAN13, UBXN2B

Column: 41467_2019_9762_MOESM15_ESM.xlsx-Fig1c-Unnamed_72
Caption: Patient clinical data (deidentified) were provided in the Supplementary Data **1**  Source Data
Genes (5): ADAMTSL4, EIF2AK1, KIRREL2, PSMC5, PXDNL

Column: 41467_2019_9762_MOESM15_ESM.xlsx-Fig1c-Unnamed_73
Caption: Patient clinical data (deidentified) were provided in the Supplementary Data **1**  Source Data
Genes (5): ANKRD27, BZW2, CRCT1, HGSNAT, PSMD12

Column: 41467_2019_9762_MOESM15_ESM.xlsx-Fig1c-Unnamed_74
Caption: Patient clinical data (deidentified) were provided in the Supplementary Data **1**  Source Data
Genes (5): C1orf56, MCMDC2, PDCD2L, PYCR1, SNX8

Column: 41467_2019_9762_MOESM15_ESM.xlsx-Fig1c-Unnamed_75
Caption: Patient clinical data (deidentified) were provided in the Supplementary Data **1**  Source Data
Genes (5): CLVS1, GOLPH3L, PCYT2, SNX10, ZNF527

Column: 41467_2019_9762_MOESM15_ESM.xlsx-Fig1c-Unnamed_76
Caption: Patient clinical data (deidentified) were provided in the Supplementary Data **1**  Source Data
Genes (5): MINDY1, NFKBID, RAC3, SDR16C5, TRA2A
